Gene lists read by software from the paper's tables and supplementary files (Rummagene). Names were converted to human gene symbols, whatever the organism studied; row order is not kept.

Genes (5): CDH1, CLDN3, CLDN4, DSG1, TJP1
Column: jbra-29-03-0473.nxml-Table_1-Gene

Paper: PMC12469312
